Source: Rummagene, which extracts columns of genes from supplementary tables. Genes are given as human symbols even where the study used another organism, and not in the table's order.

Genes (847): AAGAB, ABCA5, ABCB1, ABCB9, ABHD1, ABHD16A, ABHD3, ABI3, ABI3BP, ACAD10, ACAP2, ACD, ACP2, ACTR1A, ADAMTS10, ADAMTSL2, ADARB2, ADD3, ADNP, AFF3, AGBL2, AGO1, AGO2, AGPAT2, AIF1L, AIRIM, AKR1A1, AKR1C4, AKR1C8, AKTIP, ALDH1A1, ALDH8A1, ALKBH4, ALS2, AMMECR1L, ANKFY1, ANKRD46, ANKRD50, ANKRD55, ANXA1, AP3S2, APBB2, APH1A, APOBR, APOL3, ARAP1, ARCN1, ARFGEF1, ARFIP1, ARHGAP33, ARHGEF3, ARHGEF37, ARID2, ARL4D, ARL5A, ARL6IP4, ARMC10, ARPC2, ARPP21, ASF1A, ATAD5, ATG101, ATG9A, ATP2A1, ATP6V0A1, ATXN1L, ATXN7L1, AUP1, AURKB, AZI2, B3GNT9, BAIAP2L1, BAMBI, BATF3, BBS7, BCAR1, BCAS4, BEND7, BLTP1, BOLA3, BPTF, BRD3, BRF2, BRSK1, BSCL2, BTF3, BTLA, C19orf38, C19orf53, C1orf216, C1orf56, C22orf15, C5orf22, C6orf47, C8orf76, C9orf40, CA14, CACYBP, CAMK4, CAND2, CANT1, CAPS2, CARD16, CARD8, CARHSP1, CARMIL2, CASP10, CASP6, CATSPERB, CBFB, CBX1, CCDC112, CCDC149, CCDC163, CCDC40, CCDC7, CCDC85A, CCDC88B, CCL2, CCNG2, CCNI, CCP110, CCR2, CCR5, CD207, CD226, CD3G, CD44, CD53, CD68, CD70, CD93, CDC37, CDC7, CDCA8, CDK10, CDK2AP1, CDK5RAP1, CDKAL1, CDS2, CEBPA, CELSR2, CENPO, CENPW, CEP112, CEP19, CEP250, CERS4, CERS6, CFLAR, CHD1, CHDH, CHSY1, CIP2A, CITED4, CLEC16A, CLEC4F, CNOT1, CNPY4, COASY, COL4A2, COL6A3, COMT, COPB2, COPZ1, COPZ2, COQ10A, COX5A, CPEB3, CPNE1, CPSF2, CPTP, CR2, CRYBG2, CSAD, CSK, CSNK1A1, CTBP1, CTC1, CTDNEP1, CTNNBL1, CTSB, CTSH, CUL5, CXCL8, CYP17A1, CYP2E1, CYSTM1, CYTH1, DBNL, DCAF4, DDB2, DDX28, DEF6, DEGS1, DGAT1, DISP1, DLG5, DMXL1, DNAAF5, DNAH1, DNAJB2, DNAJB4, DNAJC16, DNAJC18, DNMT1, DNPEP, DOK1, DOK6, DPF3, DPH1, DPM1, DSE, DSEL, DST, DTHD1, DUS2, DUSP14, DUSP18, EBF4, EED, EEF1D, EGR2, EIF3L, ELL, ELL2, ELMO3, ELP5, ENDOU, ENPP1, ENPP3, EOGT, EP300, EPHB1, ERAP2, ERBB2, ERBB3, ERC1, EREG, ERH, ERMARD, ETS1, ETS2, ETV7, EVI2B, EVI5, EXOSC9, F13A1, FAAP100, FABP5, FADS1, FADS2, FAIM2, FAM117B, FAM135A, FAM174A, FAM209B, FAM219B, FAM229A, FAM241B, FAM81B, FARP1, FARSB, FBRSL1, FBXO45, FBXW2, FBXW5, FCAR, FCHO1, FCHSD2, FCRL1, FCRL3, FFAR4, FGFR2, FHDC1, FKTN, FNIP2, FOCAD, FOXO6, FOXQ1, FSCN1, FYB1, FYN, FZD7, G3BP1, GAL3ST1, GAL3ST4, GALK1, GBE1, GDF11, GFOD2, GIPC3, GLE1, GLI1, GLI4, GLIPR1L1, GLO1, GLYR1, GMPS, GOLGA7B, GPBAR1, GPC2, GPER1, GPR137, GPR153, GPR183, GPR25, GPR75-ASB3, GRIK3, GTF2IRD2, HAGH, HAL, HBS1L, HDAC11, HDAC4, HDGF, HERPUD1, HEXB, HEXIM1, HEY1, HINFP, HIRIP3, HMGB2, HOMEZ, HSBP1, HSD17B7, HSF1, HSPA8, IARS1, IDE, IER2, IER3IP1, IFI30, IFNAR1, IFNGR1, IFRD2, IFT46, IGFBP4, IGFBP7, IGSF10, IGSF11, IKBKE, IL10RA, IL15RA, IL17RE, IL18RAP, IL27, IL6R, IL6ST, ILF3, IMPA2, INO80B, INSL3, INTS9, IPO8, IQGAP2, ITGA4, ITGAV, ITGB7, JAML, JUN, JUND, KAT8, KCNA2, KHSRP, KIAA0319L, KIF23, KISS1R, KLF11, KLF5, KLHDC10, KLHL12, KLHL22, KLHL26, KLRC4, KLRK1, KMT5C, KPNA2, KRT1, KRT10, KRT222, KTI12, KXD1, KY, LAMP5, LAMTOR5, LAX1, LBX2, LCAT, LCN8, LGALS9B, LIN54, LINGO3, LMAN2, LMAN2L, LMBR1, LMO7, LNPEP, LPIN3, LRPPRC, LSM14B, LTA4H, LTBR, LYN, MACROD2, MAF, MALSU1, MANEAL, MAP3K13, MAP3K14, MAPK14, MAPK8IP1, MCM2, MED20, MED25, MGAT4A, MGAT4B, MGST1, MIEF2, MIPEP, MIS18BP1, MLLT1, MMP19, MMP25, MOB1A, MOB1B, MOGS, MOK, MPND, MRPL4, MRPL53, MRPS30, MSL2, MTG1, MTRFR, MTUS1, MYB, MYC, MYCBP, MYL6, MYO15A, MYO1E, MYO1G, MYOF, MYOM1, NAB2, NADSYN1, NAGS, NANP, NAPRT, NASP, NDUFA8, NDUFB5, NEIL2, NELL2, NEXN, NF1, NFATC2, NHERF2, NIBAN3, NKIRAS2, NLGN2, NLRP12, NME7, NOA1, NOB1, NOC2L, NOC4L, NOCT, NOL10, NOL3, NOTCH2, NOXA1, NPIPB7, NQO2, NRAS, NSF, NSL1, NTN5, NUDT2, NUTM2G, ODAD4, OGFOD2, OMG, OR2B6, OTOF, OXCT1, OXLD1, OXNAD1, P2RY14, PACC1, PAM, PANK1, PAQR9, PARD6A, PARP11, PARVB, PCCB, PCNX4, PCYT1A, PDCD4, PDE4A, PDE6D, PDE7B, PDRG1, PELI3, PGAP3, PGF, PHAF1, PHETA1, PHF14, PHF19, PHF5A, PHPT1, PHTF2, PID1, PIDD1, PIK3R3, PILRB, PIM1, PIM3, PIN1, PKIA, PLAGL1, PLB1, PLEKHA1, PLEKHA6, PLEKHH2, PLGRKT, PLK2, PLOD2, PM20D1, PMM1, PNKD, POLR1F, POLR2B, POM121C, POP7, PPARG, PPCDC, PPIF, PPIG, PPP1R14C, PPP1R16B, PPP1R1B, PPP1R3B, PPP2R3A, PRDM4, PRKAB1, PRKCZ, PRKD2, PRLR, PRMT7, PROB1, PRP4K, PRR14, PRRC2B, PRSS36, PRXL2C, PSD3, PSMD5, PSMD6, PSRC1, PTGS1, PTPRN, PTTG1IP, PVR, PVRIG, PWP1, PWWP2A, RAB19, RAB29, RAB2B, RAB3A, RAB40B, RAB8A, RABGAP1L, RAD51B, RAD54L, RAP1GDS1, RAPSN, RASA1, RASGRP1, RASIP1, RAVER2, RBL1, RBL2, RBM15B, RBM20, RBM48, REST, RET, RETREG3, REXO2, RFX7, RGCC, RGS14, RGS6, RGS9, RHBDF2, RIC1, RIPOR1, RMI2, RNASEH1, RNF144B, RNF185, RNF32, RNF40, ROBO3, ROPN1L, RORC, RPAP2, RPAP3, RPH3A, RPL8, RPS10, RSL24D1, RTKN, RTN4RL1, RTRAF, RUVBL1, RWDD2B, RYK, S100P, S100Z, S1PR2, SAC3D1, SAMHD1, SAP30, SARM1, SARNP, SAT2, SATB1, SBNO1, SCFD1, SCN2B, SCRN2, SEC11C, SEC14L1, SENP2, SENP6, SEPTIN5, SERINC3, SERP1, SERPINF1, SETD6, SF3A3, SFR1, SFXN1, SGCB, SH2B1, SH2D2A, SHE, SIK2, SIRAL1, SIRT4, SLC12A4, SLC17A5, SLC25A15, SLC25A39, SLC25A41, SLC26A5, SLC27A2, SLC2A4, SLC2A4RG, SLC35B3, SLC39A10, SLC39A9, SLC4A11, SLC5A6, SLX4, SMARCA4, SMARCC2, SMC6, SMCR8, SMPDL3B, SMURF2, SNAPC5, SND1, SNRPA1, SNRPB2, SNX11, SNX33, SOCS2, SOD1, SORBS3, SP110, SPATA24, SPATA2L, SPATA33, SPATA7, SPG7, SPI1, SPMIP8, SRBD1, SRM, SRRD, SSBP3, STAC3, STAT5A, STK10, STK4, STX10, STXBP4, SURF6, SUSD3, SYN2, TAB2, TADA1, TADA2A, TAF4B, TAGAP, TANK, TAS1R3, TAS2R60, TASOR2, TBCK, TBX6, TCAF1, TCEA3, TCL1A, TDRD6, TEF, TEFM, TEKT2, TF, TFIP11, TGM3, THBD, THEM5, TIGD5, TIMD4, TIMELESS, TIMM17A, TIMM23, TJP2, TLCD3A, TLDC2, TLR1, TM4SF19, TMBIM1, TMC8, TMED1, TMED10, TMEM107, TMEM116, TMEM135, TMEM65, TMEM69, TMEM94, TMEM97, TNFRSF13C, TNFRSF18, TNFRSF4, TNNT3, TOB2, TRAF5, TRAPPC3L, TRIM44, TRIM8, TRPC4AP, TSNAXIP1, TSR3, TSSC4, TST, TTC27, TTC31, TTC32, TTLL9, TTYH2, TTYH3, TUBGCP2, TUFM, TUNAR, TYK2, UBA52, UBE2E2, UBE2E3, UBE2Q2, UBE2R2, UBIAD1, UBXN4, UBXN6, UBXN7, UCHL1, UCK1, UCKL1, ULK3, UMPS, UQCC1, URGCP, USB1, USP37, USP39, USP45, USP47, UST, VIL1, VMA12, VMO1, VPREB3, VSIG10L, VWCE, WBP1, WDR19, WDR36, WFS1, XCR1, XKR6, YRDC, ZBTB14, ZBTB39, ZBTB6, ZBTB7A, ZC3H12D, ZDHHC24, ZFP30, ZFP36L2, ZGLP1, ZGPAT, ZHX3, ZMYM4, ZNF107, ZNF148, ZNF195, ZNF20, ZNF257, ZNF3, ZNF319, ZNF32, ZNF37A, ZNF384, ZNF469, ZNF485, ZNF511, ZNF578, ZNF608, ZNF671, ZNF683, ZNF76, ZNF768, ZNF780A, ZNF785, ZNF805, ZNF813, ZUP1, ZZZ3
Column: ijmsv22p1344s7.xlsx-T1DM_eQTLGen_smr-Gene

Genes (291): ABCA5, ABCB9, ABCC6, ACO2, ACOX3, ACVR1B, ADD3, AFF3, ALDH2, ALDH8A1, ALKBH5, ALS2, AMZ1, ANKRD54, ANO7, AP3S2, APH1B, APOC2, ARL6IP4, ARPC2, ATP11B, ATP6V1B1, ATP8B4, AZGP1, B3GALT6, B4GALT1, BCAS4, BLK, BSCL2, C1orf216, C4BPA, C6orf120, CAND2, CANT1, CAPZB, CASP5, CCDC102A, CCDC154, CCDC7, CD55, CDC7, CDK10, CDK11B, CDX1, CEP15, CEP63, CERS4, CHMP1A, CHPF2, CNOT8, CPSF2, CTSF, CTSH, CTSS, CUL7, CYP3A5, DCAF10, DCAF4, DENND4C, DLG5, DNAAF5, DNAAF9, DNPEP, DOCK6, DPH1, DPP3, ECHDC2, EDEM2, ENOX1, ERAP2, ETV7, F2R, F2RL2, FADS2, FAM120B, FAM234A, FANCA, FBLL1, FBXL17, FCHO1, FCRL3, FFAR4, FHL3, FHOD1, FUT2, GAD1, GDF5, GIPC3, GLE1, GLI4, GLO1, GNG10, GPSM2, H2BC15, HBS1L, HIGD1B, HPX, ICAM5, IFT46, IGSF11, ILK, INO80B, INTS1, IPO8, IRAG2, ITGB1, ITPKA, KANSL1, KIAA0408, KIFC2, KLHL12, KLHL5, KLK10, KLRC4, LACTB, LAMB1, LBX2, LGALS9B, LGALS9C, LIME1, LPAR3, LRPPRC, LRRC37A, LTBR, LTK, LYRM4, MAEA, MAMDC2, MAPK8IP1, MAPKAPK5, MAST2, MCC, MED22, MEI1, METTL25B, METTL2B, MLLT1, MMP25, MMP7, MOCOS, MOCS2, MRM2, MSH6, MTCL1, MTMR11, MYL4, MYLK2, MYO6, MYOM1, NADSYN1, NANS, NAPRT, NAT14, NME7, NOC4L, NPAP1, NPIPB9, NPRL3, NQO2, NRCAM, NRDC, NSA2, NTN5, NTSR1, NUDT2, NUP54, ORMDL3, OXCT1, P2RY12, PALS2, PARVB, PCGF3, PCNX1, PCNX4, PDZD7, PGAP3, PGAP6, PIGX, PILRB, PLEKHM1, PLGRKT, PNPO, POPDC1, POR, PPIP5K2, PPP1R18, PPP1R1C, PRDM5, PRKD2, PRMT2, PRMT7, PROB1, PRPF6, PTPN5, PXMP2, PYURF, RBL2, RET, RGS12, RGS14, RNF40, ROBO3, RPH3A, RPL7L1, RPL8, RPS10, RPSA, RSL24D1, S100P, SCCPDH, SCFD1, SCGB3A2, SCN2B, SCRN2, SEC14L1, SENP2, SERPINB9, SF3A3, SHC2, SIRT4, SLC17A3, SLC17A5, SLC25A27, SLC25A41, SLC37A3, SLC39A10, SLC5A6, SLC68A1, SMCR8, SNAPC5, SND1, SNX11, SNX29, SPATA2L, SPMIP8, SPTBN1, SRBD1, STEAP1B, STK10, SULT1A1, SULT1A2, SYN2, SYNGR2, SYNM, TADA1, TAPBP, TDRD10, TEAD3, TESK2, TEX9, TFIP11, TFPI, THNSL2, TM2D3, TMBIM1, TMC4, TMEM116, TMEM200C, TRIM73, TRIM8, TSC22D4, TSPYL1, TTC27, TTC32, TXNDC16, TYRO3, TYW2, UBE2E3, UBE2G2, UCHL1, ULK3, UMAD1, UPK3BL1, UQCC1, UTP11, VMA12, VSTM1, VSTM2L, WDR19, ZCCHC24, ZDHHC1, ZNF112, ZNF195, ZNF23, ZNF239, ZNF354B, ZNF384, ZNF555, ZNF597, ZNF667, ZNF780A
Column: ijmsv22p1344s7.xlsx-T1DM_Lung_GTEx_V8_smr-probeID

Genes (292): ABCA5, ABCB9, ABCC6, ACO2, ACOX3, ACVR1B, ADD3, AFF3, ALDH2, ALDH8A1, ALKBH5, ALS2, AMZ1, ANKRD54, ANO7, AP3S2, APH1B, APOC2, ARL6IP4, ARPC2, ATP11B, ATP6V1B1, ATP8B4, AZGP1, B3GALT6, B4GALT1, BCAS4, BLK, BSCL2, C1orf216, C4BPA, C6orf120, CAND2, CANT1, CAPZB, CASP5, CCDC102A, CCDC154, CCDC7, CD55, CDC7, CDK10, CDK11B, CDX1, CEP15, CEP63, CERS4, CHMP1A, CHPF2, CNOT8, CPSF2, CTSF, CTSH, CTSS, CUL7, CYP3A5, DCAF10, DCAF4, DENND4C, DLG5, DNAAF5, DNAAF9, DNPEP, DOCK6, DPH1, DPP3, ECHDC2, EDEM2, ENOX1, ERAP2, ETV7, F2R, F2RL2, FADS2, FAM120B, FAM234A, FANCA, FBLL1, FBXL17, FCHO1, FCRL3, FFAR4, FHL3, FHOD1, FUT2, GAD1, GDF5, GIPC3, GLE1, GLI4, GLO1, GNG10, GPSM2, H2BC15, HBS1L, HIGD1B, HPX, ICAM5, IFT46, IGSF11, ILK, INO80B, INTS1, IPO8, IRAG2, ITGB1, ITPKA, KANSL1, KIAA0408, KIFC2, KLHL12, KLHL5, KLK10, KLRC4, LACTB, LAMB1, LBX2, LGALS9B, LGALS9C, LIME1, LPAR3, LRPPRC, LRRC37A, LTBR, LTK, LYRM4, MAEA, MAMDC2, MAPK8IP1, MAPKAPK5, MAST2, MCC, MED22, MEI1, METTL25B, METTL2B, MLLT1, MMP25, MMP7, MOCOS, MOCS2, MRM2, MSH6, MTCL1, MTMR11, MYL4, MYLK2, MYO6, MYOM1, NADSYN1, NANS, NAPRT, NAT14, NBL1, NME7, NOC4L, NPAP1, NPIPB9, NPRL3, NQO2, NRCAM, NRDC, NSA2, NTN5, NTSR1, NUDT2, NUP54, ORMDL3, OXCT1, P2RY12, PARVB, PCGF3, PCNX1, PCNX4, PDZD7, PGAP3, PGAP6, PIGX, PILRB, PLEKHM1, PLGRKT, PNPO, POPDC1, POR, PPIP5K2, PPP1R18, PPP1R1C, PRDM5, PRKD2, PRMT2, PRMT7, PROB1, PRPF6, PTPN5, PXMP2, PYURF, RBL2, RET, RGS12, RGS14, RNF40, ROBO3, RPH3A, RPL7L1, RPL8, RPS10, RPSA, RSL24D1, S100P, SCCPDH, SCFD1, SCGB3A2, SCN2B, SCRN2, SEC14L1, SENP2, SERPINB9, SF3A3, SHC2, SIRT4, SLC17A3, SLC17A5, SLC25A27, SLC25A41, SLC37A3, SLC39A10, SLC5A6, SLC68A1, SMCR8, SNAPC5, SND1, SNX11, SNX29, SPATA2L, SPATA32, SPMIP8, SPTBN1, SRBD1, STEAP1B, STK10, SULT1A1, SULT1A2, SYN2, SYNGR2, SYNM, TADA1, TAPBP, TDRD10, TEAD3, TESK2, TEX9, TFIP11, TFPI, THNSL2, TM2D3, TMBIM1, TMC4, TMEM116, TMEM200C, TRIM73, TRIM8, TSC22D4, TSPYL1, TTC27, TTC32, TXNDC16, TYRO3, TYW2, UBE2E3, UBE2G2, UCHL1, ULK3, UMAD1, UPK3BL1, UQCC1, UTP11, VMA12, VSTM1, VSTM2L, WDR19, ZCCHC24, ZDHHC1, ZNF112, ZNF195, ZNF23, ZNF239, ZNF354B, ZNF384, ZNF555, ZNF597, ZNF667, ZNF780A
Column: ijmsv22p1344s7.xlsx-T1DM_Lung_GTEx_V8_smr-Gene

Genes (342): ADARB2, ADD3, ADGRE1, AFF3, AGPAT2, AIRIM, ALDH1A1, ALDH8A1, ALKBH4, ALKBH5, ALS2, ANXA1, AP3S2, APBB2, ARFIP1, ARGLU1, ARHGAP33, ARL17A, ARL17B, ARL6IP4, ASF1A, ASGR2, ATP10A, BAMBI, BARD1, BATF3, BBS1, BCAR1, BECN1, BEND7, BICRA, BRD3, BSCL2, C1orf216, C2orf69, C5orf22, C6orf120, CACTIN, CAD, CAMK4, CAND2, CBX1, CC2D2A, CCDC125, CCDC13, CCDC40, CCDC61, CCDC88B, CCR2, CD44, CD93, CDC7, CDK10, CDK11B, CDK2AP1, CDS2, CDV3, CERKL, CERS4, CHMP1A, CHSY1, CIP2A, CITED4, CLEC4F, CMTM7, CNOT9, CNPY4, CPLANE2, CPNE1, CPPED1, CPSF2, CRACR2B, CRYBG1, CTC1, CTRL, CTSB, CTSH, CTSS, CUL7, CUTA, CXCL8, DAPK2, DCAF4, DDX49, DDX6, DEF6, DEGS1, DENND2C, DGAT1, DIP2C, DLG5, DNAJC18, DNM1, DNPEP, DOCK6, DOK6, DPEP3, DPH1, DPH3, DSE, DUS2, DUSP18, EHHADH, EIF3C, ELL, ELMO3, ELP5, EOGT, ERAP2, ETV7, EVI5, EXOSC9, F13A1, FADS1, FADS2, FAM117B, FAM120B, FAM185A, FAM20A, FARP1, FBXW5, FCRL3, FDFT1, FFAR4, FLII, FSD1L, FUOM, GALK1, GIPC3, GLE1, GLI4, GNG10, GOLM1, GPER1, GPR25, GSDMB, HAUS1, HBS1L, HLA-DOA, HSD17B7, ICAM5, IFNAR1, IFNGR1, IL10, IL15RA, IL18R1, IL27, INO80B, INTS1, IPO8, ITGA4, ITK, KIF26A, KLF11, KLHL12, KMT2B, LACTB, LAX1, LBX2, LCAT, LGALS9C, LMAN2, LNPEP, LOC124903372, LPIN2, LRPPRC, LRRC37A, LRWD1, LTBR, MAP3K13, MAPK8IP1, MCM9, MFHAS1, MGAT4B, MMP17, MMP25, MPND, MRM2, MSH6, MTRFR, MTUS1, MYO1G, MYOF, MYOM1, NADSYN1, NAPRT, NDUFB1, NEIL2, NELFE, NELL2, NHEJ1, NID1, NOC4L, NOXA1, NPIPB7, NSA2, NTN5, NUDT2, NUP98, ORMDL3, P2RY12, PAM, PARP11, PARVB, PCCB, PCNX1, PCNX4, PDZD7, PELI3, PEPD, PHF10, PID1, PIK3IP1, PIP5K1C, PKIA, PLA2G7, PLAGL1, PLEKHA1, PLEKHF2, PLEKHH2, PLGRKT, PM20D1, PNKD, POLDIP2, PPIP5K2, PRDM4, PRKAR1A, PRKD2, PRMT7, PROB1, PRPF6, PSMD8, PSRC1, PTGR3, PTPRN, PTTG1IP, PWP1, RASA4, RBL2, RETSAT, RFX5, RGS12, RILPL2, RIPOR1, RNF185, RNF40, ROBO3, RPAP3, RPH3A, RPL8, RWDD2B, S100P, SAMHD1, SARM1, SAT2, SCFD1, SCRN2, SEMG1, SENP6, SEPTIN5, SERPINF1, SLC12A4, SLC17A5, SLC22A15, SLC25A41, SLC2A9, SLC35B3, SLC39A9, SLC68A1, SLC9A9, SMARCE1, SMPDL3B, SNAPC1, SNX11, SNX13, SOAT1, SPATA24, SPATA2L, SPATA33, SPG7, SPMIP8, SRBD1, STBD1, STK4, STXBP4, SULT1A2, SUMF1, SYCE3, SYTL2, TAS2R60, TBC1D4, TBX6, TEF, TFIP11, THBD, TJP2, TLDC2, TM4SF19, TMC8, TMED1, TMEM258, TMEM65, TNFRSF13C, TNNT3, TOP3A, TRAF2, TRIM8, TSHZ3, TTC32, TTLL3, TTYH2, TUBGCP2, TULP4, UBASH3B, UBE2E3, UBE2Q2, UBXN11, UBXN6, UBXN7, UCKL1, ULK3, UMPS, UPK1A, UQCC1, USP39, VAMP2, VEPH1, VMA12, WDR19, XCL1, YWHAH, ZBED4, ZBTB22, ZC3H12D, ZFP30, ZNF195, ZNF239, ZNF24, ZNF304, ZNF384, ZNF780A, ZNF846
Column: ijmsv22p1344s7.xlsx-T1DM_Whole_Blood_GTEx_V8_smr-probeID

Genes (341): ADARB2, ADD3, ADGRE1, AFF3, AGPAT2, AIRIM, ALDH1A1, ALDH8A1, ALKBH4, ALKBH5, ALS2, ANXA1, AP3S2, APBB2, ARFIP1, ARGLU1, ARHGAP33, ARL17A, ARL17B, ARL6IP4, ASF1A, ASGR2, ATP10A, BAMBI, BARD1, BATF3, BBS1, BCAR1, BECN1, BEND7, BICRA, BRD3, BSCL2, C1orf216, C2orf69, C5orf22, C6orf120, CACTIN, CAD, CAMK4, CAND2, CBX1, CC2D2A, CCDC125, CCDC13, CCDC40, CCDC61, CCDC88B, CCR2, CD44, CD93, CDC7, CDK10, CDK11B, CDK2AP1, CDS2, CDV3, CERKL, CERS4, CHMP1A, CHSY1, CIP2A, CITED4, CLEC4F, CMTM7, CNOT9, CNPY4, CPLANE2, CPNE1, CPPED1, CPSF2, CRACR2B, CTC1, CTRL, CTSB, CTSH, CTSS, CUL7, CUTA, CXCL8, DAPK2, DCAF4, DDX49, DDX6, DEF6, DEGS1, DENND2C, DGAT1, DIP2C, DLG5, DNAJC18, DNM1, DNPEP, DOCK6, DOK6, DPEP3, DPH1, DPH3, DSE, DUS2, DUSP18, EHHADH, EIF3C, ELL, ELMO3, ELP5, EOGT, ERAP2, ETV7, EVI5, EXOSC9, F13A1, FADS1, FADS2, FAM117B, FAM120B, FAM185A, FAM20A, FAM47E-STBD1, FARP1, FBXW5, FCRL3, FDFT1, FFAR4, FLII, FSD1L, FUOM, GALK1, GIPC3, GLE1, GLI4, GNG10, GOLM1, GPER1, GPR25, GSDMB, HAUS1, HBS1L, HLA-DOA, HSD17B7, ICAM5, IFNAR1, IFNGR1, IL10, IL15RA, IL18R1, IL27, INO80B, INTS1, IPO8, ITGA4, ITK, KIF26A, KLF11, KLHL12, KMT2B, LACTB, LAX1, LBX2, LCAT, LGALS9C, LMAN2, LNPEP, LPIN2, LRPPRC, LRRC37A, LRWD1, LTBR, MAP3K13, MAPK8IP1, MCM9, MFHAS1, MGAT4B, MMP17, MMP25, MPND, MRM2, MSH6, MTRFR, MTUS1, MYO1G, MYOF, MYOM1, NADSYN1, NAPRT, NDUFB1, NEIL2, NELFE, NELL2, NHEJ1, NID1, NOC4L, NOXA1, NPIPB7, NSA2, NTN5, NUDT2, NUP98, ORMDL3, P2RY12, PAM, PARP11, PARVB, PCCB, PCNX1, PCNX4, PDZD7, PELI3, PEPD, PHF10, PID1, PIK3IP1, PIP5K1C, PKIA, PLA2G7, PLAGL1, PLEKHA1, PLEKHF2, PLEKHH2, PLGRKT, PM20D1, PNKD, POLDIP2, PPIP5K2, PRDM4, PRKAR1A, PRKD2, PRMT7, PROB1, PRPF6, PSMD8, PSRC1, PTGR3, PTPRN, PTTG1IP, PWP1, RASA4, RBL2, RETSAT, RFX5, RGS12, RILPL2, RIPOR1, RNF185, RNF40, ROBO3, RPAP3, RPH3A, RPL8, RWDD2B, S100P, SAMHD1, SARM1, SAT2, SCFD1, SCRN2, SEMG1, SENP6, SEPTIN5, SERPINF1, SLC12A4, SLC17A5, SLC22A15, SLC25A41, SLC2A9, SLC35B3, SLC39A9, SLC68A1, SLC9A9, SMARCE1, SMPDL3B, SNAPC1, SNX11, SNX13, SOAT1, SPATA24, SPATA2L, SPATA33, SPG7, SPMIP8, SRBD1, STK4, STXBP4, SULT1A2, SUMF1, SYCE3, SYTL2, TAS2R60, TBC1D4, TBX6, TEF, TFIP11, THBD, TJP2, TLDC2, TM4SF19, TMC6, TMC8, TMED1, TMEM258, TMEM65, TNFRSF13C, TNNT3, TOP3A, TRAF2, TRIM8, TSHZ3, TTC32, TTLL3, TTYH2, TUBGCP2, TULP4, UBASH3B, UBE2E3, UBE2Q2, UBXN11, UBXN6, UBXN7, UCKL1, ULK3, UMPS, UPK1A, UQCC1, USP39, VAMP2, VEPH1, VMA12, WDR19, XCL1, YWHAH, ZBED4, ZBTB22, ZC3H12D, ZFP30, ZNF195, ZNF239, ZNF24, ZNF304, ZNF384, ZNF780A, ZNF846
Column: ijmsv22p1344s7.xlsx-T1DM_Whole_Blood_GTEx_V8_smr-Gene

Paper: PMC11898843 (part 7 of 7)
